Paper: PMC10187934 (part 1 of 2)
Source: Rummagene, which extracts columns of genes from supplementary tables. Genes are given as human symbols even where the study used another organism, and not in the table's order.

Column: ppat.1011372.s010.xlsx-Significant_DEG_IECs-ensembl_gene_id
Caption: only 62 and 104 differentially expressed genes (DEGs) (FDR < 0.05), respectively (Fig 4A, **S1 Table**)  Differentially expressed human genes.(XLSX)  Click here for additional data file
Genes (1904): SLC6A12, AEN, ADPRH, ZMYND11, FADS1, CAMSAP3, TMEM106B, SLC37A1, TCEA1, SLC8B1, LIME1, BBC3, UQCR10, GTF3A, BAZ1A, DPH6, SRBD1, CASP1, ACSL1, PDCD6, UGDH, FAM217B, RORC, TUBB2B, SMNDC1, ERLEC1, SLC30A1, SUSD6, RSU1, TRIM2, PHLPP2, DIPK1A, GTPBP1, TRIM56, ZFAND5, IHH, WNT4, TICAM1, USP38, ATF4, ZNF503, VMP1, HYI, CASP10, BMF, NFATC2, UNC13A, HIF1A, ASPH, MYO7A, ERCC8, MBD1, SAV1, KHK, DRD1, VTI1B, EPHA2, CASP3, LGALS9C, AKR7A3, TNIP2, ADSS2, PLCH1, TXN2, NFKB2, TXNIP, HIP1R, GPLD1, WNT7B, HAL, RNF152, HDIP1, MRPS16, CHD1, GRINA, PTGES2, DTX3L, OR52N5, TYSND1, C3, PELI1, PXYLP1, CCDC138, SLC5A2, CTNNB1, TRIQK, SLC9A8, CCDC85C, ARL5A, MRPS27, PTAFR, IL17C, PTPRH, CCNK, NFKB1, FLT1, CCL20, TCIM, ZNF384, C1orf54, LOC102723996, MICALL1, UBR1, TNFRSF10D, MAPDA, BCL6, ZDHHC18, NLGN2, ASH2L, ARFGAP1, CPNE7, CCR1, GNAI1, PLEKHG3, HIVEP2, KCTD14, TTLL4, CDC25B, KIT, TSPAN6, ALPG, PITPNM1, CETN2, TMEM203, LGR4, EIF4A1, ZDHHC20, CNOT12, KDELR2, BNIP3L, CCNL1, TMEM125, SAMD13, BLOC1S5, DMD, SPACA6, CTSO, SLC38A1, RIMKLA, ACAT2, JDP2, CDKL5, POFUT1, CEP170B, N4BP3, ATP1B1, DCAF11, RTKN, NEDD4L, GNPAT, MCM9, TOMM20, HNMT, LANCL1, WDR81, VDR, SLC1A5, MRPL42, SQSTM1, INTS2, HILPDA, TRIO, CILK1, FZD4, B4GAT1, IL15, STYK1, HABP4, SLC25A11, HK2, CEP72, DAB2IP, ELL2, AASS, RAP2B, UST, PPM1F, CDC40, SMOX, FOSL1, RAP1GAP, B4GALT1, MMUT, SERPINE2, GLDC, HMMR, DPYSL2, ALDH3B1, MMAB, RAB2A, SLC23A2, GGPS1, SDCBP, C2CD4A, SLC6A16, IL20RA, XDH, RTCA, TNFRSF21, CIPC, SESTD1, GCNT2, SAMD4B, INPP5E, ZFYVE26, LAMA3, RASSF2, SLC26A11, GMIP, TNFRSF25, MZT1, TKFC, SPTLC3, SECTM1, CLUH, MBNL3, PLEKHG1, ACBD3, ADCK5, S100A3, DMXL1, MICAL3, CRADD, MYC, MAD2L1, TST, IFI44, SLC25A25, IL19, ZNF28, CHP2, MAP3K5, JUP, MRPL1, PLIN5, OXTR, STAT5A, WWP2, SOX9, RHBDF2, SIX4, PCTP, LAPTM4B, AKAP12, MAK, SEMG1, KCNS1, CCL8, ELFN2, CDIN1, B3GNT5, MAST4, WHR1, PLEKHF1, EGR3, BHLHE40, FBXO8, TCEAL8, POLR1H, TRAF3, RAPSN, FNBP4, ARL5B, MBTPS2, NIPSNAP1, STAT3, BRD2, HYKK, RBPMS, TAF1D, TASOR2, TLE2, AP3B1, GOLT1B, PIM3, SLC25A28, IL1R2, FHL3, ASB13, NFIL3, RASSF6, RIPOR1, ZNF790, PRRC1, DHRS4L2, TRIM22, FNBP1, IFNGR1, DNAH17, DLC1, REEP6, L2HGDH, FAM117B, DDX39A, RALBP1, PAK2, TIGD1, BMP2, DUOX2, SSH2, IFI16, FOSB, AOAH, CXCL5, STK17B, NUP37, KLHL29, MGAT3, HMGCL, USP43, HS3ST2, ABCA9, SGPP2, SLCO3A1, TACC1, ABI3BP, ADH5, STOM, PRICKLE2, RPL3, KBTBD11, GATA6, CBR1, HNRNPA1L3, SYNGR3, TOP1, LOC400499, SULT1B1, NPHS1, STK10, ABCD3, ITGA2, KYNU, DHRS1, STX6, TTLL12, TYMP, TUBGCP3, IFIT5, KIRREL1, ATXN7L3B, OVOL1, ZNF385C, TFAM, SOCS2, TNS4, VTCN1, AK4, PAPSS1, ALDH18A1, ABHD17C, IRF1, ABTB2, KLC2, TBC1D22B, NRARP, DTD2, RELA, FZD1, COL7A1, C4BPB, RAP1A, SLC2A5, LGALS3, COMT, PLXNA1, TBL1X, C1orf210, PROX1, RPS6, FLRT3, ZNF501, SLC7A1, MACF1, KCTD3, CHMP3, PRDX1, IQGAP2, DUOXA2, SYNJ2, RBM17, AMIGO2, ANKS4B, GPD1L, TXN, MAGI3, FBXL19, PIR, ZFHX2, ZNF816, SPIRE1, EID1, CDCP1, BTN3A2, GPR180, ZNF704, APBA3, IMPACT, GPCPD1, CPD, RNF39, SERPINB7, CELF1, YY1AP1, CEP57, NCMAP, ZSWIM5, NUAK2, HSPA5, NFKBIE, KCNN4, VDAC1, KCNJ12, POGLUT3, CHMP4C, ITGB3, SYNPR, ATAD3C, C1orf116, PLA2G4C, CSRP1, S100A13, DUOX1, GMEB1, IL1R1, EPN2, LCLAT1, UBA6, DDA1, MAP7D1, LY6D, SAXO3, OSTC, ICOSLG, AREG, BUB1, FOXQ1, SEMA7A, CPSF3, CEBPZOS, FKTN, STARD5, ADM, SLC9A2, PSPH, EZH2, CYP1A1, URB2, HDAC11, GALNT3, CCP110, ZC3H12C, HMGXB3, PAQR4, TXLNA, TRIL, NUDT3, CTNNBIP1, CSF2, CANX, ZC3H12D, RNASEL, MAML1, SEMG2, CYTIP, SLC12A7, ABRAXAS1, SPCS3, ADAMTS15, CALCOCO1, HIP1, ABHD15, ACOT7, NDUFAF6, STAU2, PPP1R1B, RHOU, ALAS1, PDE4D, IGFBP4, FGF2, R3HDM4, ZNF827, HES1, HES6, INSIG2, NET1, HSDL2, RNF10, PLCD1, SMC2, VNN2, NDEL1, TRAFD1, COX7A2L, PARP6, IL4R, LZTFL1, CPPED1, CEBPA, WWC1, ZSWIM6, CXCL1, ELK3, TMEM9B, MYO9A, KBTBD7, NEDD9, KCNJ3, ENTPD5, TMPRSS2, MAP2K3, HIBADH, RAB27A, TYW3, RAB30, TRMT61B, ZNF92, EFHC2, POLR3B, WIZ, CATSPERB, ZNF598, TNNT2, AGAP6, H6PD, SESN2, ZNF316, PFDN5, IFNAR2, LYRM7, TRRAP, EIF3E, MRS2, AP5Z1, CCDC91, CPEB4, PIGN, DNAJC5, SLC2A10, TMC6, ARFRP1, HIPK1, DIAPH1, GCH1, ENTREP1, MPC2, SOX7, TMEM14C, VKORC1L1, OSGIN2, RHCG, MUC12, MAPKBP1, TM7SF2, PDS5B, SETD1A, PTDSS1, SDR39U1, MAN1A1, SAMD4A, TMEM171, MYO1E, MTMR12, ZBTB25, ACAA2, ETAA1, CNST, TMEM163, CX3CL1, RPL29, CFB, NEXN, INIP, ARHGAP21, PPL, FGD6, ST3GAL1, CTBS, PHLDB2, CBFA2T3, ECE1, ZFYVE21, TMEM184B, PRKACB, CCL14, MAFF, AKR1C3, TRIB3, ZNF710, NAPB, MRPS18B, PPARG, DOC2B, CC2D1B, BCL3, E2F5, MBLAC1, RRM1, ZNF341, TMA16, AKIRIN1, GCNT3, PHKG2, ZNF737, PPP1R15A, UVRAG, PIM2, PLEKHO2, FBXO31, EIF4B, SPAST, BNIP5, IL17RB, SLC27A2, GCNT4, UCHL5, TLE4, DUSP1, VPS26B, NFATC1, DNAJB1, TPD52L2, COG6, RHNO1, CSE1L, NPLOC4, CENPK, TNIP1, ACTR2, TMEM97, GREB1L, LEMD1, IL18R1, PIEZO1, EXT1, NTN4, TRIM69, FCMR, CASTOR2, CYTH1, CRISPLD2, PCK1, RTP4, ICAM1, PHF1, VWA5A, ZNF335, NPR1, NMUR2, RRAGC, CHD9, ARV1, MUC2, ALPK3, PGD, MAOA, TRIM17, EXD2, HUNK, MTAP, TMEM200B, ETS1, MAP3K8, LRRC75A, CSNK1G2, WDR73, LIMD1, CRYZ, KIF21B, CRTC2, SNAPC4, RPAP3, FCHSD2, B4GALT6, SH2D1B, GJB2, RELB, IDE, ERP44, SLC7A6, GBP4, TP53I3, RUNX1, TIFA, IL1B, CLPX, CACHD1, MAPK1IP1L, PDSS2, DRAM1, PPP2R5B, CCL22, TOX3, PPP1R3G, ARRDC3, PI4KB, MATN2, STXBP6, HADH, PRRG1, KCNK5, UBR4, PCYT2, LMBRD2, PPP1R10, HADHA, BATF2, MDFI, TMEM106A, SNTB1, SAP30BP, MAPRE2, DENND4A, RNF145, DENND3, ZNG1E, WHRN, RHOV, APOL4, CYBC1, EMP1, CSNK1E, EHHADH, PPP2R5C, MAP3K10, CYP2J2, PNPLA2, KLHDC7A, SLC25A15, S100A14, RFX1, NAPEPLD, FRMD8, LACTB, CCDC15, DOK3, USP1, KCNK1, ACVR1, KRT19, KLF7, ZNFX1, PMAIP1, PRRT2, ENKUR, NRP1, CDK2, ZMYND15, IFNGR2, SP140L, MYCN, MLKL, DENND10, GLIS2, CMTM3, PSCA, FAR2, MRPL15, PBX4, GPATCH1, NTPCR, CRTAP, ESPL1, E2F3, TMEM217, IKBKB, AKNA, DEGS1, LYRM2, FAABTP, PWWP3A, LAMC2, WDR45, ANKRD33B, ATP10B, CDKL1, TANC1, SLC35A5, LIMA1, CHIC2, PIP5K1C, THBD, SLC9B2, FAM13A, DDIT3, PEX19, NOM1, GPR157, LOXL4, OSBPL1A, PTGER4, NIPAL1, CXXC5, BIRC3, BRD4, BCAR3, SCAF4, DAPP1, HOOK1, ATRAID, PHF13, STARD10, NFAM1, GCKR, FUNDC1, SLC17A9, RBM33, STX11, KLHL12, TESK1, DDAH1, BEST1, C2CD3, B3GNT2, HDX, FDFT1, ADAMTS9, FMNL3, CARD14, TMEM92, BCAR1, SRCAP, PDE4DIP, ZNF513, TXNL4B, CDH24, ITPR3, PLAUR, KLF5, CFAP68, AASDH, NKX3-1, ACVR1C, SGSH, TMC5, SH2B3, UBL4A, CLK3, SLMAP, SPIN4, MYL12A, DCK, PSTPIP2, PRKD2, TNFSF10, RIPK3, NFKBIA, TPBG, MGAT2, BTBD19, UNG, CCDC25, FHDC1, CENPT, ARHGAP18, ATG4D, ITGAV, GADD45A, CCL17, ANKLE2, GJA1, EBP, FNDC3B, TCF20, PTCHD4, ANO2, ABCC8, TMEM17, MARVELD3, ZMIZ2, ACIN1, ARHGEF5, PEX7, SRC, TDP2, RASSF9, CITED2, RPS4X, ASB6, CLK1, MCM6, TMEM242, GLRX, GNA13, SMCR8, KANK1, LTB, MBIP, ZFYVE27, NPTX1, CSF1, PARP14, SNX7, SCOC, PEX11A, KIF20B, ERRFI1, KIF2A, UNC93A, MIDN, NUCB2, ITPKC, KLHL5, LOC114841035, NAMPT, USP36, PRRC2C, GPR75, FSTL3, TBC1D10B, PRSS22, NFIA, TNFRSF10A, FAM219A, ABCF1, DMAC2, FOSL2, IL36R, ORC5, ANO1, DPP4, GPC2, CXXC1, RNF183, TMED10, UGT8, PISD, LSM4, ZBP1, NR0B2, JAK2, PARP8, IKZF2, BAIAP2L2, PGS1, ALCAM, IFT70B, CBL, ERG28, CDKN1B, PPP6R1, CXCL8, ARHGAP31, PGM1, NACA, P3H4, KRT13, RAP2A, DENND2B, DBT, CYB561, C6orf132, SHLD2, ZBTB46, GMFB, TMEM68, LPIN1, LIF, ABCA1, ESRRG, RAB3D, AFG3L2, SCP2, LRRC66, IER3IP1, KLF16, CD83, SDR16C5, RPS3A, SCAF1, WHAMM, ETV3, SCD, CLCF1, TMEM135, PNPLA4, SHFL, ADAP1, SEPHS2, CPSF1, NCOA4, ST6GALNAC1, EPB41, CASP8, ZNF385A, TRIM31, ATG2B, SCCPDH, CRYL1, SLC25A10, GAS2L3, SLC25A29, CDV3, SRRT, CRTC3, HEXIM2, EMILIN2, LGALS9B, HS3ST3B1, CEBPG, ATP5MC2, E2F4, ETFB, RPS6KA2, PTMS, CUL5, ADGRB2, RNF223, ANKRD11, ELOVL5, SDR42E1, KCTD13, TENT4B, STAMBP, KAT14, SLC25A22, ANXA13, TRPV6, ATIC, ADGRF1, CWF19L2, ZNF616, SDC1, ERICH5, CD47, FOXO1, SP1, OR52N1, LRRC32, ME3, CYP2D6, EIF3L, NRIP3, SLC35D3, OAS3, SUPT6H, P4HA1, PSMA6, SHH, OPTN, NARF, MSH2, ILDR1, NADK2, EDC4, ACHE, PNMA1, CCDC9B, BDKRB2, SHMT1, PDE3B, QNG1, MBNL2, LMO4, GOLPH3, SPATA13, SMAD7, TRAK2, NUCKS1, INPP4B, CTDSPL, ATP2B4, UBXN11, GPA33, ARMC5, ZNF8, CREG2, DHX16, APOL2, ZFP36L1, SLC33A1, LMAN1, PGM2L1, IDI1, TRIM25, RAPGEF1, SLC5A5, POLA1, TNFAIP6, GASK1B, ZNF142, MTHFS, H1-0, SLC28A3, RGS7, RPL13A, GLOD4, PRLR, FANCF, LDB1, LPIN2, TMEM263, IL37, SOCS1, CDS1, CASP5, MLLT3, OSBPL8, PITPNB, GM2A, CZIB, DDR1, ATF3, MAP7D2, RDH11, IRS1, FAM169A, BMP4, COL1A1, RNF24, PCNA, CENPU, RPL12, SMIM19, ACTRT3, PROCR, IL15RA, GAS7, POLR2M, RC3H1, MSMO1, GPR160, ARL6IP5, ZC3H12A, ENDOD1, REM2, AKR7A2, SLCO2A1, MTARC1, CISD2, EPHA8, MAFG, USF1, ALDH3A2, AK7, PDZD8, SERPINA3, TPRN, RELL2, ZFP69, ZNF214, USP20, THEM6, KRT17, CCDC43, SLC30A9, SSR1, FLCN, ESD, GET1, DLAT, NCOA7, IRGQ, SLC37A2, ICAM5, FARSB, PIGP, LIPG, PARP12, SLC52A3, CIDEC, LGALS4, BAG3, PRKCH, TIGD2, SEC24A, TRIM10, RAP1B, SMG5, ARHGEF9, PLEKHA2, EBF4, TOX2, EIF2B3, SEC14L2, NINJ1, ABHD10, RELL1, AGPS, SVIP, NACAD, DYNC2I2, NACC2, CALM1, MELTF, ZNF468, ATAD3B, CAST, STIL, DHPS, EIF4E3, COL16A1, MED12, PVR, GALNT5, PARP9, SIK3, PLAT, TRIM40, BAMBI, SNAP29, GGA3, NFE2, UBQLN2, NAA60, RND1, TNFAIP2, UBE2Z, FA2H, ATG4C, SUOX, PTPN1, SEMA5A, EHBP1, AP4B1, GMNN, ALDH7A1, RHBDF1, TMED7, INF2, GBP1, APOL1, KRCC1, PRRX2, GNA15, RELT, LIPT2, ITSN2, UBQLN4, SMIM14, ESCO2, TRIM15, RFFL, CYB5D2, ID3, KCNAB2, ATP5F1A, LAMB3, ZNF429, RAB8B, ID1, NMT2, TOMM70, MRPL19, PRRG4, SPG21, TMEM167A, PBDC1, LGALS8, INTS6L, CERK, ELMOD2, VSNL1, STARD7, HIRIP3, DUOXA1, PGCKA1, CKAP5, STX19, SLCO4A1, NOCT, SMAP1, YPEL2, TMEM230, DIRAS2, FGFBP1, NR4A1, PRUNE1, REPS2, ANXA10, SHROOM2, MIPEP, PRIM2, PDGFB, IRF3, PLA2G4A, DCP1A, IFFO2, NIPAL3, CD274, ANKRD36C, PGAP4, TNFAIP3, TMEM254, ZNF680, SKA2, WDR19, NDUFB5, PJA2, ZNF488, CXADR, TNFRSF1B, PPP1R12C, BAK1, H2BC9, SLC9A3, CCDC126, RPL14, GSTO1, RAB11FIP5, IFT70A, KRT6B, COPG2, TRIM29, TSPYL2, GRHL3, DHCR24, NABP2, BAIAP2L1, MANEA, ZFR, TC2N, CCL28, CEP43, MALL, SEMA4D, PLS3, COX11, CHURC1, SGK1, ATE1, PPP1R14D, ARF6, CCND1, SEMA4C, IFT74, FOS, HSP90B1, B4GALNT3, HMGCR, SLC2A6, DCLRE1A, ANAPC16, SEC62, FAM167A, LYPD6, PPM1J, INPP1, NECTIN2, EDRF1, ALG10B, PI4K2B, REC8, HELB, GCLC, FBXO28, UBXN10, PLEKHA5, RAD54L2, RPA1, TAP1, DRD5, USP42, EPPK1, SSR3, ARHGAP30, STAP2, ARHGAP29, PTGES, YBX3, TRABD2B, SKIC3, TYW1, SLC25A24, PATL1, GALM, PANK1, MT1G, DDX23, CFLAR, SOCS3, RLF, PLSCR1, EHF, CCDC170, NAGA, TMEM89, ZBTB17, NPIPB2, XPO4, COQ5, SPRY2, SHOX, MAFB, C1orf21, TM4SF20, TMEM70, MXI1, TSSK3, MON1B, SLC10A7, GFPT2, KLF10, TCAF1, TNF, SBNO2, PNMA2, LYPD5, DACT1, RAB31, FUT2, OVOL2, MTCL1, TRIAP1, CCNB1IP1, APOBEC3C, TRIP10, PDHB, GCOM1, SKAP1, ALDH9A1, SLC25A13, SNX25, RING1, ACOT13, PRSS1, NOTCH2, GRAMD2A, PRICKLE1, PDP1, DUS3L, STING1, TNFRSF10B, SCLY, DIXDC1, GAL3ST1, TP53, ECT2, POFUT2, SNX10, PRR15, PDIA4, TBC1D8, DCAF4L1, TPD52L1, RGMB, PAQR8, PIGK, EIF3H, ROR1, TNFSF14, IGBP1, RAB15, EIF1, RPRD1A, HCLS1, C2CD4B, TEAD3, CYLD, IL6ST, PPP1CC, ATG2A, KHDRBS3, CEBPB, GDI2, NAT9, KIAA0040, TRMT1, RFC3, NTN1, DPH5, TGIF1, GSR, ARG2, SEMA4B, PLPP3, FAM161B, NSMCE1, PTGR1, ERVK3-1, LAMP3, HEY1, FBRSL1, COL9A2, IP6K1, PRR15L, DDX5, GJB5, RALB, WDFY1, ZHX2, WDR97, CITED4, PLPBP, CASP4, INPP4A, TMEM182, PPP1R7, DDX47, FOXA1, TG, ETFA, ARL4A, KRABD3, FOXP4, ZEB1, ADRA2C, BIRC7, ERLIN2, USB1, AP3D1, ATXN7, RNF207, COPZ1, PLAU, FUT3, LRRC8D, KIAA1217, PHF12, TGFBR2, NSF, MANSC1, FAM222A, SGCB, CARD16, NT5DC1, ITGB8, TMEM123, ANO10, SERPINB4, LTA4H, JUN, LGALS9, PPRC1, CCDC134, TMED2, SLC38A7, SNPH, ESRP1, MOB4, TUBAL3, CLIP2, HIVEP1, DMAC2L, ACAD8, PLEKHG5, PTS, GOLGA7B, NACA2, MYCL, GARRE1, GRIN3A, PNRC1, SLC1A1, GPR37L1, BRD8, AGO2, CXCL16, TRIB1, IMPA2, SNX4, CIITA, RBM14-RBM4, PPP1R18, RPS17, HLCS, CACNG8, GPSM1, HEG1, AP3S1, ACLY, EEIG1, PPCS, TLDC2, GRAMD1B, CXCL2, ICMT, GK, CISH, GJB1, NUDT12, OPN3, GCNT1, FBXW10B, PRR14, LBR, NQO1, VEZT, ARID5A, PLEKHA4, ZNF469, ANO7, TANC2, PPIC, PXMP4, NSL1, DHX57, CDC42SE2, CFAP263, DCPH1, CMBL, MED25, SLFN11, IL32, OGFR, EIF2AK1, PPA2, MTFR1, RNF125, CORO7, OSMR, PKLR, MPP7, ADCY4, LENG9, SH3YL1, MAP4K4, ARPIN, TBC1D31, SUCLG2, SF1, TBC1D3L, TMT1A, DTX2, PML, NEURL1B, DEGS2, ARHGAP24, NCCRP1, RRM2B, GIPC2, RUSC1, WFS1, SLC25A43, CPNE3, SAMD9L, HNF4A, TBC1D14, KLHL25, GTPBP2, IL1RN, SLC6A14, VPS37B, ZC3HAV1, REXO1, STC1, DUSP5, SMIM3, SUMO3, ARCN1, PDE8A, MED15, TNFRSF9, AP1S1, BRPF3, GLO1, CHEK1, SLC35D1, SKP2, OAF, IDH2, KLF2, PLEC, MRTFA, ZNF772, OAS1, CNKSR1, TRIM11, SLC19A3, C11orf86, CXCL3, CDR2, TRIB2, ICAM4, GADD45G, ICE2, SEMA6A, UBE2T, PSMD1, MTCH2, IL1A, C9orf152, BICDL2, KCNJ2, NCOA3, TPM1, MRPL46, IZUMO4, XK, DESI1, SYTL4, PAIP2B, RPLP0, HS3ST1, COL4A1, DCUN1D3, EBI3, USP54, MXRA5, GRB10, PDK2, MAP1B, HSD17B11, AKIRIN2, UFL1, PTGS2, KCTD18, HLTF, SRR, CWC25, HELZ2, ETV7, VTA1, SQLE, BTN2A2, GALNT12, SPECC1, ARHGEF39, MRPL11, CEP20, ERMP1, PHEX, FBXW7, EFNA2, PPFIA1, TM4SF4, MN1, CREG1, TMPO, TGM2, PAQR6, IFIT3, PI3, DLG5, TRIM26, TMEM165, UBL7, STRIP2, FILIP1L, MMP25, B3GNT7, IDH1, SLC16A7, ZNF623, NDC1, C11orf91, PTEN, PHLDB3, CXCL6, TLCD1, USP53, EFNA1, VMA22, RAC1, SVIL, STPG1, PPARGC1B, CDC42EP1, MED13L, CMTM6, BTG2, SPA17, DHRS9, PLK3, CDC6, MAT2A, UNC5CL, PIP4K2B, TMCO1, MID1IP1, TPT1, MECR, KIRREL2, TNFAIP1, PPP4R4, RALGDS, ZNF785, SPAG9, ZNF510, TLE3, CCNJL, MMP28, ELOA, FAM13B, PARN, PRR5-ARHGAP8, ZDHHC8, PLBD1, ZNF783, FAM220A, UGT1A10, MAPK7, SERPINB9, VPS35, LYN, PPP1R3C, NTF3, RARRES1, REL, YTHDF1, FAM43A, ZNF587B, DOT1L, RTCB, SPTBN5, GAD1, NOS2, PRDM1, SDC4, PBX1, TSC22D3, CPSF7, SERTAD4, MYO9B, SYT13, SLFN5, CNIH1, IER3, MOB3C, RNF141, C14orf93, IL10RA, EBAG9, KDM5C, TSPOAP1, ACO1, PRXL2A, NXF1, TLE1, AGR2, SLCO4C1, CEBPD, EIF4G1, RMI1, TCTN3, APPL1, PCYOX1, NECTIN4, UBTF, SAA2, SH3RF1, MRPL35, RPS8, BTG3, PAG1, SPRY1, ACKR2, ETV6, CNBP, GPR39, ZC3H18, SP6, SMAD3, NFKBID, PYROXD1, TTYH3, ZSWIM8, OTUD1, RHOG, IKBKE, LIPA, IRAK2, SLC12A8, APLF, CXCR4, TBX3, ALDH1L1, MCF2L, ELK4, BARX2, MIER2, NOXO1, MEST, SMPD4, NFKBIB, CSRNP1, NAV2, NUDT15, MRPL3, RPL22, NFKBIZ, REG4, PLD2, ZCRB1, RCAN1, TYK2, TMEM140, TFE3, STAT6, CFAP97, TPST1, ANP32A, PRR5L, IRF2, CYP2B6, HAPLN3, SRD5A1, EDN3, INSR, LHFPL6, FBXL3, PTPRJ, BRPF1, STRADB, PIK3CD, TRIM36, PXDC1, KDM6B, DMWD, COMMD3, EPB41L2, PPWD1, CSK

Column: ppat.1011372.s010.xlsx-Significant_DEG_IECs-external_gene_name
Caption: only 62 and 104 differentially expressed genes (DEGs) (FDR < 0.05), respectively (Fig 4A, **S1 Table**)  Differentially expressed human genes.(XLSX)  Click here for additional data file
Genes (1908): CYP2D6, GADD45A, NEDD4L, BRD8, IL36R, SEMA4D, PNPLA4, NAGA, EDC4, RALBP1, ALAS1, OSTC, EPHA2, ATIC, DMD, GMIP, WDR73, MBNL2, DHX57, TCAF1, SVIP, TM4SF4, ICAM5, KLC2, FBRSL1, ABRAXAS1, CREG1, SPRY1, MYO1E, UNC13A, TCEA1, THEM6, SLC37A2, NT5DC1, AKR7A3, PPP1R7, YPEL2, DNAH17, LGALS4, CD83, PLCH1, RHOU, SP140L, DIAPH1, DTX3L, EIF4B, NUCKS1, BTBD19, SLC27A2, CYLD, AGAP6, MTAP, TRIM26, SESTD1, ADAMTS15, ESCO2, TIGD1, DUOXA2, RPL14, CREG2, FUT3, CX3CL1, ABCA1, PDK2, TMEM14C, KLF10, GPR180, MRTFA, TNFRSF10A, CYBC1, HNRNPA1L3, ARHGEF39, SQLE, SLC28A3, HSP90B1, TNFRSF25, ADGRB2, IFI16, BCL6, NIPAL3, IRF2, C6orf132, DENND2B, STARD10, KCNJ3, PLPP3, PSMD1, VMA22, HAL, WDR81, KCNAB2, TRIQK, CDC40, ABHD10, ICAM4, SECTM1, RPS4X, IFIT3, ZNF623, IMPACT, RDH11, UNC5CL, RCAN1, SLC6A14, JUP, SRD5A1, TTLL4, FA2H, ERG28, TLCD1, B3GNT2, CLIP2, ARMC5, PIP4K2B, EPB41L2, TCEAL8, DIXDC1, SRRT, KCNK5, NUP37, SIX4, DDA1, LZTFL1, PI4K2B, SRC, RRM2B, CAST, SLCO4A1, STAT3, APOBEC3C, TRIO, TTYH3, SDC1, PIGP, TRPV6, MT-ATP8, ATXN7, ITGB3, POLR2M, PPP2R5C, ILDR1, TNFAIP6, ACKR2, YBX3, ZNF598, ZNFX1, ZNF680, MDFI, KRCC1, PLXNA1, SGSH, CERK, CSNK1E, KRT6B, ARHGAP24, CHP2, PPP1R15A, SAA2, TOP1, DPYSL2, SLC52A3, ALPK3, DAB2IP, MAFF, POLR1H, PCYT2, DENND10, MLKL, GOLPH3, SLC35A5, RBM17, TBL1X, DHX16, MOB3C, MAP7D2, NDUFB5, GPLD1, AK7, MPP7, DOC2B, GPR160, KLHL25, MTMR12, SAMD9L, GJB2, SYNJ2, ARF6, RALGDS, NUDT15, TYW3, MYO9A, PRRG4, TTLL12, NPIPB2, GFPT2, ZNF385A, GAS7, PPP2R5B, ST3GAL1, KIF20B, TBX3, NOCT, MED15, CCR1, PPP1R1B, SERTAD4, KRT17, STOM, SGK1, ZDHHC20, PPARG, MELTF, PRR15, TRABD2B, RAP2B, CNKSR1, CFLAR, PIEZO1, NAA60, TMPO, CRYZ, TMED10, PAQR4, SEMG1, NSL1, FAM169A, ZFP36L1, LIF, SLC19A3, RAPSN, SEMA4C, RBM33, MRPL1, TYSND1, STXBP6, CWC25, PXDC1, CYB561, DHCR24, ZNF385C, EEIG1, COL1A1, DDX39A, ELK4, RAB27A, IGBP1, TMEM165, TANC2, DDIT3, HNMT, STX11, ADCK5, TNFRSF9, ITPKC, NCOA4, PTMS, SYNPR, TPM1, LHFPL6, NPR1, CEBPB, ID3, DMXL1, UGDH, NECTIN4, ZNF214, CEBPD, GJB1, KCTD13, NAPEPLD, TRIM2, PRRC2C, MAML1, FBXL19, CNST, RHOG, CEP20, B4GAT1, TRAF3, TMEM106B, EIF3L, GJB5, KRABD3, LAPTM4B, PPM1F, MT-ATP6, PIK3CD, TMEM200B, MMUT, SLC25A29, TCIM, GALNT12, MPC2, CHMP3, FLT1, TEAD3, SLC25A25, UST, EPB41, SLC23A2, CRTC2, CTNNBIP1, FCMR, ZMIZ2, ACVR1, ATP2B4, SIK3, SLC25A24, RFLNA, OPN3, PANK1, SCP2, VPS37B, RING1, DLG5, ANKRD11, PDHB, CRYL1, DUOXA1, ACAT2, ZC3H12A, SNX25, COL16A1, SLC7A6, TRIL, IER3IP1, TOMM20, PLSCR1, PRRX2, CCNB1IP1, PTGES, MYCL, ST6GALNAC1, AKNA, ZNF142, COMMD3, RALB, IFNGR1, BTN2A2, VDR, TBC1D8, GADD45G, ADM, ESD, UNC93A, LYN, SPG21, TMEM217, MANEA, OTUD1, TSPYL2, TRIB1, KIAA1217, WDR97, CCL22, S100A14, RTCB, TNFSF10, IL20RA, THBD, NARF, FBXO8, SLC9A8, CXCL3, PLEC, GBP4, MED25, TAF1D, DIPK1A, KIRREL1, SERPINE2, NCOA7, AASDH, CPD, PI4KB, PTPRJ, FOXO1, ZNF510, SH3YL1, IRAK2, SHOX, MCM6, DMAC2L, KCNS1, LSM4, IL1RN, MYO7A, IDH2, IL17C, PDP1, NR4A1, CCDC25, MICAL3, TMEM184B, SLC26A11, TPD52L2, PLIN5, CLPX, MAP3K8, PGS1, ZNF587B, CPPED1, ABCC8, NKX3-1, VTA1, LYPD6, SPECC1, TOX3, SERPINB4, GATA6, PGD, TMC5, IRGQ, SLMAP, LGALS9C, ETV7, IQGAP2, PLCD1, USB1, MRS2, SLCO4C1, CCL20, ARFRP1, CCDC134, CCL17, HADH, UBE2Z, IFIT5, SMAP1, KLHL29, SEMG2, PGAP4, MARVELD3, PHLDB3, MYO9B, LDB1, PCYOX1, UBA6, TMEM97, MON1B, CIITA, RAB31, UBR4, BRPF1, ARPIN, EBI3, UBQLN2, SLFN5, UVRAG, SEMA6A, WHAMM, ZNG1E, FRMD8, EHHADH, ERCC8, MN1, BDKRB2, GLIS2, AP5Z1, MLLT3, ANO1, TBC1D3L, CEBPG, PARN, PAPSS1, PBX4, ZNF790, GNA15, HYKK, ZBTB25, FAM13B, TRMT61B, COPG2, KYNU, MRPS18B, TMED2, PIGK, INPP4A, LOXL4, PMAIP1, NFKB1, FOXQ1, KCNK1, ARID5A, CUL5, PRDM1, HEG1, PPP4R4, ABCD3, RTKN, ETS1, PPRC1, TMEM68, HYI, TIGD2, SLC12A7, ACO1, BTN3A2, DDX23, LGR4, HES1, ID1, CXXC1, PRDX1, EID1, GBP1, PPA2, EPN2, PPP1R3C, CCDC91, TMEM263, PRR15L, NOM1, ABCF1, COMT, MAFB, ITSN2, BTG2, ICE2, ARCN1, DAPP1, PELI1, TMEM182, SOCS1, FOS, HEXIM2, DYNC2I2, CD47, KCNN4, CALM1, CEP43, WNT7B, NAV2, CFB, APPL1, AGPS, SGPP2, TESK1, MYL12A, GALNT3, HIBADH, COL9A2, SLC25A43, CFAP97, APOL4, UBR1, ABI3BP, IL32, ZNF316, GCNT2, GLO1, GDI2, GLOD4, RPS8, GJA1, ARL5A, RAP1B, IL6ST, NFKBIA, FGFBP1, ZC3H12D, PNPLA2, IMPA2, LAMA3, RASSF2, P4HA1, ERMP1, FSTL3, MAPK1IP1L, SLC35D1, RNF145, SEMA4B, RFFL, LCLAT1, HDIP1, BRD2, LMAN1, XK, ARHGAP18, TRIM40, DESI1, ECE1, HMGXB3, LRRC66, DPH5, NEXN, ANKRD36C, GAS2L3, TRIM11, MZT1, DOT1L, PROCR, DLAT, ACTRT3, MAD2L1, FHDC1, ENTREP1, ASB6, WNT4, KDM5C, HSD17B11, TOX2, PRICKLE2, ETFA, SOCS3, SSH2, SLCO3A1, BIRC3, CXADR, LACTB, FAM117B, TMEM89, OSMR, PHLPP2, CASP1, PTCHD4, TSC22D3, BHLHE40, IRS1, LYRM7, PPCS, TP53I3, PRLR, CXCL5, RELT, SYT13, TMCO1, ZDHHC8, ATAD3C, PBX1, ETAA1, ZNF488, PAQR8, URB2, FNDC3B, NACA, TMPRSS2, SRBD1, BMP2, SOCS2, RBM14-RBM4, TIFA, CFAP263, IDH1, ACSL1, NPTX1, CYP2J2, UBTF, NADK2, EDN3, NFKBID, PHF1, ATF4, SKAP1, RRAGC, MAP1B, SLC38A1, DNAJC5, SEPHS2, SLC37A1, YY1AP1, CHIC2, ARV1, ZSWIM6, ACOT7, TXN2, EBF4, CEP170B, WFS1, TXNL4B, OAF, SPTLC3, ZHX2, GPATCH1, BMF, PHKG2, NSF, ZNF616, PRKACB, CTBS, RAP1A, CISH, FAM13A, OAS1, MRPL3, UCHL5, NIPAL1, MRPL42, DDAH1, CSK, FAR2, CDR2, NFIL3, DRD5, SLC16A7, PPARGC1B, ERVK3-1, KIF2A, ACVR1C, SLC2A5, ELOA, CPNE3, RAC1, TMEM254, PRRT2, SLC30A9, MAFG, SMIM19, EIF2B3, ZC3H12C, TRAFD1, DDX5, TRIM29, H1-0, RGMB, RPA1, RBPMS, NOS2, ESPL1, HS3ST1, EHBP1, INSIG2, GIPC2, RUNX1, ANO2, EIF2AK1, PLEKHA2, CHMP4C, NAT9, SMCR8, PARP9, CXCL1, EIF4E3, NFAM1, TGM2, PLEKHA4, FADS1, EHF, ZNF501, FLCN, CANX, GPSM1, FBXO31, HADHA, PISD, HAPLN3, ICAM1, TMEM92, TMEM106A, PHF13, E2F5, TMED7, PLAUR, BCL3, CDC25B, INSR, UQCR10, GPA33, AEN, STAU2, ADH5, MAPDA, CXXC5, LBR, CIDEC, TPBG, RPLP0, CASP5, PTGER4, SPTBN5, CEP72, CASP10, CCL8, STYK1, C11orf86, TMC6, DUSP5, CCNK, SKIC3, ZSWIM8, ERLEC1, MTHFS, PTPRH, RTCA, PI3, TXLNA, GPR75, LYPD5, ATP1B1, TRRAP, COPZ1, USF1, CYP1A1, PNRC1, SLC9A3, FOSL1, ZNF503, SLC30A1, ETV6, PPP1R12C, GNPAT, ADPRH, YTHDF1, TASOR2, DDX47, SLC9A2, VSNL1, AP4B1, ARHGAP21, EZH2, PITPNB, CASP4, BICDL2, FILIP1L, CENPU, CMTM3, SF1, UFL1, TPST1, PSPH, PRIM2, COL7A1, CSF1, AKIRIN1, CYP2B6, CARD16, PDE3B, MYCN, RAP2A, CCDC138, ACBD3, RFC3, LMO4, NUDT12, SRCAP, EIF1, RHBDF2, NMUR2, PLPBP, SLC17A9, ERICH5, RAB8B, RSU1, SCCPDH, MAP2K3, MRPL19, REXO1, ABCA9, NDEL1, COX11, GTF3A, PIR, ACIN1, PML, SDC4, LAMC2, SKA2, UBL7, SRR, PRRC1, REM2, ZNF772, TRIM36, BRD4, TSSK3, OR52N5, ARL5B, CITED2, TMEM125, MAPRE2, KANK1, NABP2, WDFY1, TRIM69, HIVEP2, UBQLN4, SLC9B2, SAMD13, CASTOR2, VMP1, EPPK1, ACAD8, PNMA1, ANXA13, FCHSD2, LIMA1, SMG5, TC2N, TMEM242, STX6, TPRN, HIPK1, RC3H1, SP6, SLC25A11, KLHDC7A, CCDC43, RIPK3, NSMCE1, BAIAP2L1, OVOL2, DEGS1, RNF183, SUSD6, CACHD1, MAN1A1, MRPL11, RAPGEF1, ENKUR, FAM219A, ASH2L, DRD1, TFE3, RNF141, TNFRSF1B, GALM, EIF4A1, REEP6, B4GALT6, BNIP5, TMEM135, ENTPD5, ASB13, IL17RB, AP1S1, HIVEP1, TNNT2, EMP1, PRR5L, HIP1, ZNF783, CTNNB1, PAIP2B, POFUT1, KLHL12, BUB1, SHMT1, NRP1, ZNF710, POGLUT3, IFI44, CDC42EP1, FHL3, NFKBIE, ZNF513, SNX4, NUCB2, PXMP4, GCH1, ZNF785, CKAP5, FLRT3, IKZF2, CLK3, SPACA6, LTB, ITGB8, STX19, SBNO2, TMEM70, TRIB2, DMWD, SAV1, TNIP1, CHEK1, SPIN4, KDELR2, SLC33A1, SDR39U1, CXCR4, DUS3L, KLHL5, CISD2, USP42, UNG, SDCBP, MBTPS2, BNIP3L, POLR3B, IL4R, SNAP29, CPSF7, ALPG, C1orf116, DMAC2, HMGCL, TMEM140, MOB4, C14orf93, TMEM230, ADCY4, IRF3, HELB, ANO7, DCAF4L1, DUSP1, COX7A2L, MSMO1, C11orf91, IL37, IL1R1, MRPS27, LIPT2, GOLGA7B, CPSF3, SPA17, GLDC, CDV3, SLC2A10, CITED4, PKLR, RPL13A, CENPT, ALDH3A2, PPM1J, GRAMD2A, NCOA3, E2F3, UBXN10, SGCB, MED12, PARP8, TICAM1, SEMA5A, ERRFI1, TYK2, SDR16C5, NR0B2, VEZT, TRMT1, PYROXD1, PRICKLE1, KIT, PPP1CC, PPWD1, PLK3, EBP, XPO4, MEST, WWP2, NET1, IDI1, PNMA2, MRPL46, CDH24, TUBGCP3, RAB2A, HUNK, DIRAS2, SLC25A15, FGF2, LIMD1, GET1, TNFRSF21, CASP3, CILK1, RPS6, ADSS2, RAB3D, MBD1, ERLIN2, BAIAP2L2, SLC1A1, ALCAM, ICMT, SKP2, CSNK1G2, TENT4B, ELMOD2, PDGFB, PTGS2, CFAP68, APOL2, STK17B, MT-CO3, PARP6, HMGCR, FNBP4, SHFL, AK4, DPH6, HS3ST2, AKAP12, APOL1, LRRC75A, TMEM171, NAPB, LENG9, WHRN, ATP5MC2, H6PD, NCCRP1, TBC1D14, ERP44, C3, RNF152, TPD52L1, FUNDC1, LGALS8, MAP4K4, PDCD6, TNFAIP3, RPAP3, BARX2, ADAP1, INPP5E, CYTIP, MANSC1, KCTD18, SUCLG2, HSPA5, ME3, SYNGR3, AP3B1, PEX11A, UBXN11, HSDL2, ZNF335, LAMB3, KBTBD7, PPP1R18, SEMA7A, KIF21B, ALDH3B1, EFNA1, NFKBIZ, B3GNT7, TMEM163, PPFIA1, ZNF737, PPP1R10, ZNF92, IL1A, CCDC9B, SDR42E1, P3H4, NAMPT, VWA5A, CHD9, DUOX2, AGO2, RELL1, S100A13, OXTR, OPTN, ARHGEF5, CC2D1B, MXI1, PTGES2, DTD2, H2BC9, FOSL2, FBXW7, TYW1, CXCL2, SLC25A28, TMEM203, KIRREL2, NFIA, PGM1, LTA4H, MED13L, JDP2, SMAD7, CXCL6, MACF1, DOK3, FBXW10B, CMTM6, ALDH9A1, PTEN, RHOV, NTF3, TUBAL3, SLC7A1, LGALS9B, GCLC, MAP7D1, USP20, PITPNM1, CNIH1, GPCPD1, ATG4C, KHK, CLUH, GCOM1, CCL28, SLC6A16, SAMD4B, CTSO, AASS, FGD6, HDAC11, HEY1, CDKN1B, RND1, IKBKB, TLE4, IDE, RELB, MATN2, RORC, MTCH2, IFNAR2, IL18R1, TBC1D22B, RRM1, KDM6B, SMAD3, IHH, TRIB3, GNAI1, ACLY, ZNF384, IL15RA, DHRS4L2, ALDH7A1, TLDC2, DNAJB1, LEMD1, PLS3, GCNT4, ENDOD1, RPS3A, EMILIN2, NFKB2, PGCKA1, CORO7, RPRD1A, MRPL35, PLEKHG5, PDS5B, TXNIP, NTN1, RHNO1, PRR5-ARHGAP8, RUSC1, DRAM1, PLAU, SOX9, LPIN2, MT-CO2, GASK1B, SEC62, PIM2, PHLDB2, SULT1B1, NFE2, DLC1, CATSPERB, NPLOC4, SLC25A22, SLC5A5, C9orf152, FARSB, PLAT, ZMYND15, CMBL, PATL1, LPIN1, SHROOM2, CCNL1, FDFT1, CXCL16, MALL, STRIP2, C1orf21, CDCP1, TMEM167A, EFHC2, PRSS22, NEURL1B, TNF, ANXA10, MICALL1, RELA, CELF1, MT-ND2, ZBTB17, BTG3, ZNF28, ANAPC16, TPT1, RFX1, FOXP4, DDR1, BMP4, ICOSLG, IL15, MBNL3, ARG2, SLC8B1, IL1B, RAB30, IL19, ZNF341, CEP57, TMEM9B, SCD, CEBPZOS, EGR3, SPAG9, DPP4, KAT14, TMEM123, PLBD1, PDE8A, ZNF469, TST, PFDN5, PCNA, TDP2, PROX1, TLE2, TNFRSF10B, SAP30BP, SLC10A7, TNFAIP2, ANO10, TYMP, PCTP, SVIL, OVOL1, KCTD14, PSTPIP2, SHH, ZFP69, ZMYND11, PBDC1, PAK2, GPR39, TRIM10, TRIAP1, SESN2, PTDSS1, GNA13, EXD2, NACAD, PVR, AFG3L2, SYTL4, AKR1C3, HMMR, ECT2, OSGIN2, PHF12, PRUNE1, REC8, CNOT12, LGALS3, STRADB, INPP1, ADGRF1, TP53, SUPT6H, CPNE7, KBTBD11, CCND1, TFAM, ITPR3, FZD4, STAT5A, NDC1, ACTR2, PAQR6, ATG4D, TRIM56, DACT1, ALG10B, PARP12, NPIPB3, KCNJ12, ANKS4B, ABHD15, FAM167A, NINJ1, DCP1A, GPR157, CENPK, LRRC8D, LYRM2, GREB1L, SSR3, RAP1GAP, CARD14, CDIN1, PDZD8, FAABTP, TSPAN6, E2F4, RIMKLA, FMNL3, SERPINB7, C2CD4B, IFT70A, PPL, KRT19, VKORC1L1, SMOX, MECR, SERPINB9, MGAT2, PHEX, RNF39, SLC38A7, AOAH, BAZ1A, ATRAID, CDC42SE2, ABHD17C, PEX7, GRAMD1B, DENND4A, TUBB2B, SCAF4, STPG1, ORC5, AREG, CYB5D2, RPL22, IFT74, ARL4A, MBIP, PPP6R1, HS3ST3B1, TMEM17, NXF1, GARRE1, ACHE, L2HGDH, NRARP, MAPK7, KLF7, ARL6IP5, VPS26B, RAB15, FAM161B, POFUT2, ESRRG, TCTN3, RNASEL, RASSF6, SNX7, SCLY, CWF19L2, ATAD3B, ZDHHC18, OGFR, ELFN2, TNFAIP1, GOLT1B, B4GALNT3, NFKBIB, ZFYVE26, GRIN3A, CBR1, LY6D, ATF3, C1orf210, RASSF9, TRAK2, PLA2G4A, DUOX1, NTN4, N4BP3, SMIM3, SSR1, ZFYVE21, C1orf54, ABTB2, USP53, IER3, TAP1, GK, SLC6A12, GCNT1, RPL29, FOXA1, CAMSAP3, GPD1L, PRKD2, MIPEP, MRPS16, FKTN, PLA2G4C, EIF3H, SMPD4, MTFR1, GSR, PRRG1, SPRY2, TM4SF20, KIAA0040, ANKLE2, PLEKHG1, PLEKHA5, ANP32A, HNF4A, PRKCH, ATP5F1A, EIF3E, NCMAP, INF2, CSRNP1, MRPL15, CLK1, KRT13, MTCL1, ZNF704, NFATC1, CNBP, CRTAP, MAT2A, ACOT13, RPS17, C4BPB, SOX7, PCK1, DCK, SCAF1, HILPDA, MMP28, USP54, ZFYVE27, STIL, WHR1, RNF10, NUDT3, TG, CD274, CCDC15, ZNF8, SMNDC1, TNFRSF10D, PLD2, WIZ, RTP4, GALNT5, PIP5K1C, SHLD2, MT1G, GTPBP1, MTARC1, AKIRIN2, ZC3HAV1, CPSF1, ATG2A, STK10, GMFB, ZFHX2, IGFBP4, AGR2, PPP1R3G, SLC35D3, ARHGAP31, RAD54L2, TRIM15, ZNF816, MAPKBP1, TMA16, MUC12, CXCL8, RIPOR1, B4GALT1, OAS3, SOD2, UBE2T, EIF4G1, CZIB, SNPH, ARFGAP1, SH3RF1, NPHS1, NQO1, CDKL1, BLOC1S5, RMI1, RHBDF1, STING1, MMAB, NIPSNAP1, BCAR1, CDK2, ADAMTS9, CTDSPL, SERPINA3, BCAR3, NECTIN2, MIER2, APLF, NUAK2, RGS7, ARHGAP30, KCNJ2, IP6K1, BAG3, TANC1, HELZ2, FNBP1, PIGN, CASP8, IFNGR2, ALDH18A1, TSPOAP1, USP1, VNN2, ATG2B, ITGAV, DEGS2, ACAA2, HLTF, CSF2, HK2, PIM3, SLC25A13, PLEKHG3, PTS, ANKRD33B, ALDH1L1, HCLS1, ZEB1, SH2D1B, MBLAC1, LIPA, COG6, SLC25A10, STAMBP, BATF2, POLA1, DTX2, RARRES1, NRIP3, APBA3, PDSS2, MCM9, MAOA, DHPS, GMNN, HIF1A, PTGR1, FANCF, VDAC1, INTS6L, GTPBP2, SLFN11, HOOK1, KLF5, KHDRBS3, ZSWIM5, ESRP1, EPHA8, SPAST, PARP14, GCKR, SETD1A, DCPH1, PSMA6, INPP4B, PLEKHO2, NDUFAF6, TMT1A, CHD1, CALCOCO1, AKR7A2, SQSTM1, WDR19, XDH, FAM220A, UBL4A, LGALS9, PRSS1, GPC2, PTAFR, CETN2, ZNF827, GGA3, CEBPA, ELK3, DCAF11, MCF2L, GCNT3, PEX19, ASPH, PLEKHF1, MAP3K10, TM7SF2, GM2A, NOTCH2, PGM2L1, PSCA, USP38, SMC2, ROR1, RNF223, RPL3, PDIA4, MT-CO1, UGT1A10, PXYLP1, PPIC, CDKL5, SEC24A, ATP10B, EFNA2, SUOX, KLF2, LAMP3, BIRC7, MIDN, RHCG, TOMM70, PDE4D, ADRA2C, BRPF3, OR52N1, CPEB4, GMEB1, ELL2, SMIM14, GAL3ST1, CSRP1, GRINA, RAB11FIP5, HES6, FBXL3, NLGN2, TGFBR2, NFATC2, SEC14L2, CLCF1, PTPN1, CCDC126, PAG1, CCDC170, VTI1B, JUN, NMT2, CRADD, SLC5A2, ZFAND5, MAP3K5, HLCS, FUT2, SPIRE1, NACA2, MSH2, RNF125, SLC2A6, SP1, MAGI3, ZBTB46, CRTC3, CCNJL, RELL2, CACNG8, VTCN1, STAP2, SNX10, TNIP2, SAMD4A, DBT, PWWP3A, B3GNT5, REPS2, MXRA5, AP3S1, GRB10, EBAG9, REL, HIP1R, GPR37L1, ETFB, FAM222A, C2CD4A, DHRS9, PRXL2A, RNF207, GSTO1, LIME1, ITGA2, CCL14, SCOC, JAK2, UGT8, SH2B3, CSE1L, EDRF1, ARRDC3, IKBKE, TLE1, QNG1, BAK1, R3HDM4, GGPS1, ZNF429, BBC3, HDX, TXN, HABP4, IL10RA, TRIM22, KCTD3, LMBRD2, VPS35, COL4A1, CCDC85C, LIPG, GLRX, USP43, STARD5, BAMBI, ARHGAP29, RLF, IL1R2, RPS6KA2, CDC6, ETV3, CYTH1, INIP, CBFA2T3, DHRS1, EXT1, TRIP10, CIPC, OSBPL1A, DCLRE1A, ZNF468, NEDD9, SLC1A5, TLE3, CCP110, MGAT3, IZUMO4, INTS2, SPATA13, ZBP1, ATXN7L3B, TRIM31, IFFO2, SUMO3, DCUN1D3, TBC1D10B, TRIM25, FAM217B, MUC2, USP36, NOXO1, TKFC, TRIM17, CBL, KLF16, SNTB1, MID1IP1, REG4, CRISPLD2, STARD7, ATE1, S100A3, TACC1, RNF24, MAK, FZD1, LANCL1, SLC12A8, AMIGO2, LRRC32, ZC3H18, PPP1R14D, ELOVL5, NTPCR, MYC, SLCO2A1, PDE4DIP, TGIF1, COQ5, FBXO28, ZCRB1, AP3D1, CDS1, WDR45, FAM43A, RPL12, TBC1D31, NACC2, C2CD3, ZFR, PRR14, HIRIP3, STC1, WWC1, IRF1, STAT6, GAD1, MAST4, ARHGEF9, GRHL3, TCF20, FOSB, MMP25, CHURC1, SPCS3, SNAPC4, BEST1, TNS4, DENND3, TNFSF14, PJA2, OSBPL8
